Paper: PMC12779732 (part 3 of 3)
Gene lists read by software from the paper's tables and supplementary files (Rummagene). Names were converted to human gene symbols, whatever the organism studied; row order is not kept.

Column: 125_2025_6605_MOESM2_ESM.xlsx-ESM_table_8-ESM_table_8_Differentially_expressed_genes_in_SC-alpha_cells_from_individual_differentiations
Genes (192): ABCC8 ACVR1C AGT ALDH1A1 ALG13 AMN ANKS1B AP1S2 APOA1 APOH ARID3A ARPC3 ARRDC4 ARSD ARSL ASPH ATP2A3 ATP5MC2 ATP6AP2 BTG1 BTG2 C12orf75 C1QL1 C2CD4A C2CD4B CALD1 CALY CASK CAT CCDC144A CCK CD24 CD36 CD59 CD63 CD99 CDC42EP3 CDK16 CEP126 CH25H CHCHD2 CHGA CHGB CITED2 COX6A1 CRH CRIP1 CTSD CTSZ CYCS DCC DCX DDC DGAT2 DPP4 DUSP1 EEF1B2 EGR1 EGR4 EIF2S3 ERBB3 ESRRG ESYT1 FAT1 FDPS FKBP1B FOS FOSB FTCD FTL FXYD2 FXYD3 GC GCG GET1 GHRL GNAS GOPC GRIN3A GSTP1 GYG2 H3-3A HLA-A HS3ST5 HSPA5 ID1 ID2 ID3 IDI1 IGDCC3 IGFBP2 ITPR1 JUN JUNB KCTD12 LRATD1 MAFB MEF2C METRN MFAP4 MGST1 MT-ATP6 MT-ATP8 MT-CO2 MT-CO3 MT-CYB MT-ND1 MT-ND2 MT-ND3 MT-ND4 MT-ND4L MT-ND5 MT1X MT2A NAA20 NDUFC2 NENF NPAS4 NPNT NPW NR2F1 NR4A1 NR4A2 NREP PAK3 PCDH10 PDK3 PDK4 PHLDA2 PLK2 PPP1R1A PRDX4 PROC PRSS3 PSMD10 PTPRF PTPRN QPRT RASD1 REXO2 RHOB RNF150 RPL15 RPL5 RPL6 RPLP0 RPS10 RPS26 RPS7 RUNX1T1 S100A10 S100A11 S100A6 SAT1 SCG2 SCG5 SCT SDC2 SERPINA1 SERPINF2 SGPP2 SLC30A8 SLC3A2 SLC7A8 SMC2 SNU13 SOX4 SPOCK3 SRSF9 SSR4 SSX2IP STMN2 SULF1 TAGLN2 TBL1X TCEAL2 TIMP1 TMEM164 TMEM190 TMSB10 TUBB3 TXNRD2 UBA1 UCN3 USH2A USP11 VGF VIL1 VSTM2A VTN ZDBF2 ZNF37A

Column: 125_2025_6605_MOESM2_ESM.xlsx-ESM_table_8-Unnamed_23
Genes (222): ABCC8 ABHD14A ACTB ACTG1 ACVR1C ADCYAP1 AGT ALDH1A1 APOA1 APOH ARSD ARSL ARX ASB9 ASPH ASS1 BASP1 BCAM BTBD17 BTG1 BTG2 C12orf75 C2CD4A C2CD4B CACNA1A CADPS CALD1 CALY CAPN2 CCDC144A CD24 CD320 CD36 CD59 CD63 CD99 CDC42EP3 CDK16 CDKN1C CH25H CHGA CITED2 CLU CRH CRIP1 CRYBA2 CTSD CTSZ CXCL1 DAAM1 DACH1 DCC DCX DGAT2 DHCR24 DIAPH2 DIRAS3 DPEP1 DUSP1 DYNLL1 DZIP3 EGFL7 EGR1 EGR4 EIF2S3 ELAPOR1 ERBB3 ERO1B ESRRG ETV1 FABP5 FAT1 FFAR1 FKBP1B FOS FOSB FOXP2 FTH1 FTL FXYD2 FXYD3 GCG GCLM GHRL GOPC GSTP1 GUCY1A2 GYG2 HLA-E HMGCS2 HS3ST5 HSPA5 ID1 ID2 ID3 ID4 IER2 IGDCC3 IGFBP2 IL13RA2 INPP5F ISG15 ISL1 ITPR1 JUN JUNB JUND KCNJ6 KCNK17 KCTD12 KLB KLF6 LGALS3BP LMO2 LRPAP1 MAF MAFB MAGI2 MAN1A1 MDK MEF2C MFAP2 MFAP4 MGST1 MT-ATP6 MT-CO1 MT-CO2 MT-ND2 MT-ND4 MT-ND4L MT-ND5 NDN NHERF2 NICOL1 NPAS4 NPHS1 NPW NR2F1 NR4A1 NR4A2 NREP NRXN1 NSG2 OCIAD2 OFD1 ONECUT2 PAX6 PBXIP1 PCSK2 PDK3 PDLIM1 PEMT PKIB PLCXD3 PLIN2 PLPPR5 PNPLA4 PODXL2 PRDX4 PTPRN PTPRT QDPR QPCT QPRT RASD1 RASGRF1 RFX6 RNF150 RPS3 RRBP1 RUNX1T1 S100A10 S100A13 SAMD5 SAT1 SCG2 SCG5 SCGN SEMA3A SERPINA1 SERPIND1 SERPINF2 SERPINI1 SH3BGRL SLC30A8 SLC3A2 SLC7A8 SMC2 SMIM32 SOX4 SPOCK3 SSR4 SST STXBP6 SULF1 SYDE2 TBL1X TCEAL2 TF TFF3 TFPI2 THSD7A TIMP1 TMEM132A TMEM141 TMEM190 TMEM54 TMSB10 TMSB4X TRIM4 TSPAN2 TTR UBA1 USP11 VGF VIL1 VKORC1 WNT4 ZDBF2 ZFHX4 ZNF208 ZNF703

Column: 125_2025_6605_MOESM2_ESM.xlsx-ESM_table_9-ESM_table_9_Comparison_of_dysregulated_genes_in_SUR1_1420RH_vs_1420RR_SC-beta_cells_and_SUR1_1420HH_vs_1420RR_SC-beta_cells_related_to_Fig_8c; 125_2025_6605_MOESM2_ESM.xlsx-ESM_table_9-Unnamed_7
Genes (59): ABCC8 ADCY1 APOB ARSD ARSL ASB9 ASPH ATP6AP2 B2M CASR CD99 CDH17 CDK16 CRIP1 DIAPH2 EIF2S3 FEV FXYD3 G6PC2 GCG IAPP ID1 IFI6 IGFBP2 KCNK16 LGALS3BP MDK MT-ATP6 MT-CO2 MT-ND4 MT-ND4L MT-ND5 MT1F NPTX2 OFD1 PARM1 PARVB PDK3 PGF PLCE1 PRDX4 RAMP1 RPL10 S100A11 S100A13 S100A6 SAT1 SERPINE2 SGPP2 SPINK1 SSTR2 TBL1X TMSB4X TPH1 TSPAN1 UBA1 UCN3 USP11 VGF

Column: 125_2025_6605_MOESM2_ESM.xlsx-ESM_table_9-Unnamed_14; 125_2025_6605_MOESM2_ESM.xlsx-ESM_table_9-Unnamed_21
Genes (68): ALCAM ARRDC4 ASCL1 BASP1 BSCL2 BTG2 C1QL1 CABP7 CACNA2D1 CALB2 CD36 CDKN1C CIRBP CITED2 CRMP1 DPEP1 DTNA DUSP1 EGR1 ELAVL3 FOS FOSB FTCD GAPDH GCK GET1 GNG3 GPI IGSF1 INPP5F JUN JUNB JUND KIF5C KLF6 MCL1 METRN NAIP OLFM2 PAK3 PLAGL1 PLPPR5 PLS3 PLXNC1 PRSS3 RAB11A RPL6 RTN1 SCG5 SGCD ST6GALNAC5 STMN2 STMN4 SYNJ2 SYT11 TCF4 TMEM190 TMEM59L TPI1 TTC3 TUBA1A TXNIP UBL3 VEGFA VWA5A WSB1 ZFP36L2 ZNF208

Column: 125_2025_6605_MOESM2_ESM.xlsx-ESM_table_9-Unnamed_28; 125_2025_6605_MOESM2_ESM.xlsx-ESM_table_9-Unnamed_35
Genes (19): APOC1 APOE CHGB CYBA DNAJC22 EZR FNIP2 GIP GNG2 GSTP1 GUCY2C KCTD12 MT1X MT2A NPW PCSK1 PEMT SORCS1 SSBP4

Column: 125_2025_6605_MOESM2_ESM.xlsx-ESM_table_9-Unnamed_42; 125_2025_6605_MOESM2_ESM.xlsx-ESM_table_9-Unnamed_49
Genes (23): AMBP ATP5F1E CADM1 CALY DHRS2 DLK1 EGFL7 EPAS1 FBXO17 FXYD2 GNAS IGFBP3 IGFBP5 LDHA LZTS1 NAP1L3 NEFM PLIN2 PLXNA2 SLC2A1 SPINT2 TMEM37 TTR

Column: 125_2025_6605_MOESM2_ESM.xlsx-ESM_table_9-Unnamed_56; 125_2025_6605_MOESM2_ESM.xlsx-ESM_table_9-Unnamed_63
Genes (1219): ABCA1 ABCC6 ABHD14A ABHD14B ABLIM1 ACADS ACADVL ACAP3 ACLY ACTG1 ACVR1C ADA2 ADAP2 ADCY5 ADH6 ADM2 ADORA2A AGPAT2 AGT AIG1 AIMP1 AK1 AK4 AKAP17A AKAP9 AKR7A2 AKT1 ALDH3A2 ALG13 ALKBH7 AMACR AMDHD2 AMIGO2 AMMECR1 AMN AMPD2 ANAPC11 ANAPC16 ANK3 ANKH ANKRD12 ANKRD65 ANP32B ANXA11 ANXA5 ANXA6 ANXA7 AP1AR AP2S1 APCDD1 APLP1 APLP2 APOC3 APOO APP AQP3 ARHGAP10 ARHGAP21 ARHGAP6 ARHGDIG ARHGEF10L ARID5B ARLN ARPC4 ARPC5 ARPP19 ASAH1 ASH1L ASIC4 ASMTL ASPNAT ASS1 ASTN2 ATAD3C ATF6 ATL3 ATP1A1 ATP1B1 ATP2A3 ATP5F1A ATP5MC2 ATP5MK ATP6V0B ATP6V0C ATP6V1E1 ATP6V1G1 ATP9A ATXN1 B3GNT8 B4GALNT3 B4GALNT4 BAG1 BAIAP3 BCAT1 BCL9 BDH1 BEX1 BEX2 BEX3 BEX5 BHLHE41 BHMT2 BMP4 BMP5 BOD1L1 BRD7 BRI3 BRK1 BTBD17 C10orf95 C11orf58 C14orf132 C19orf53 C1orf116 C22orf42 CABLES1 CACFD1 CACNA1A CACNG4 CALM1 CALML4 CALR CAMK2N1 CAMK4 CANX CAPNS1 CAPZA1 CAPZB CASP6 CAST CAT CCDC198 CCDC28B CCDC68 CCDC88C CCDC91 CCND1 CCND2 CCNY CD151 CD164 CD302 CD46 CD74 CD81 CDC14A CDC42 CDC42EP3 CDH10 CDH18 CDH22 CDH6 CDH8 CDHR2 CDHR3 CDK5RAP1 CDKN1B CDON CDV3 CEBPB CEBPG CELF2 CEP126 CEP57 CEP83 CFAP68 CFL1 CHCHD2 CHD7 CHGA CHMP3 CHODL CHST9 CIBAR2 CIMAP1B CIMAP3 CITED4 CKAP2 CLASP2 CLCN7 CLEC11A CLTA CLU CMIP CMTM8 CNBP CNFN CNIH2 CNNM1 CNOT7 COCH COL27A1 COMMD9 COPRS CORO2A CORO2B COX10 COX11 COX7B COXFA4L3 CPD CPE CPEB1 CPLX2 CPM CPNE8 CPT1C CREBRF CRELD1 CSNK1D CSNK2A2 CST3 CTHRC1 CTNNA1 CTNNA2 CTNNB1 CTPS2 CTSB CTSO CTSZ CTXN1 CTXN2 CUTA CXCR4 CYB5A CYC1 CYCS CYP27A1 CYP46A1 DACH1 DACH2 DAPL1 DBN1 DCC DCDC1 DCTN1 DCX DDC DDX17 DDX24 DEGS2 DEK DEPP1 DGKH DHRS7 DHRSX DIPK1B DKK3 DLL1 DMAC1 DMKN DMTN DNAJC10 DNAJC12 DNER DNPH1 DOCK6 DPH6 DPP6 DPP7 DPYSL5 DSP DUSP10 DUSP16 DUSP4 DUSP6 DUSP8 DUSP9 DYNC2I2 DYNLL1 DYNLT1 DZIP1 DZIP3 EBF1 EDN3 EEF1A1 EEF1A2 EEF1B2 EEF1G EEF2 EFEMP2 EFNB1 EHBP1L1 EIF1 EIF1AX EIF3A EIF4B ELAVL4 ELF3 ELL2 ELMO1 ELMO3 EMC10 EML6 EMP3 ENDOD1 ENO1 ENO2 EPB41 EPB41L1 EPHX1 EPRS1 EPS8L2 ERC2 ERI3 ERLEC1 ERMN ERO1B ERP29 ESF1 ESYT1 ETFDH ETS2 ETV1 EVL EXPH5 EYS F10 F3 F7 FAAP20 FABP5 FAM131C FAM161A FAM167A FAM169A FAM171A2 FAM174B FAM181B FAM78B FAU FBLL1 FBP1 FBRSL1 FBXL15 FBXO41 FCGRT FCHSD1 FERMT2 FFAR1 FGD4 FGFR4 FHOD3 FIGN FKBP10 FKBP1A FLYWCH2 FMN1 FNDC3A FNDC4 FNIP1 FOXA1 FOXN3 FOXP1 FRA10AC1 FRMD4B FSD1 FSTL5 FZD1 FZD5 G0S2 GABARAP GABBR1 GABRB3 GAD2 GALNT14 GAP43 GAREM2 GAS2L3 GBA2 GCGR GCH1 GCHFR GCLM GDF15 GEMIN8 GGA2 GLG1 GLIS3 GNAT3 GNB1 GNB2 GNB4 GNG12 GNG5 GNPDA1 GOLGA4 GOLIM4 GOT1 GPBAR1 GPC3 GPC6 GPM6B GPR137C GPR155 GPR37 GPX4 GRAMD1A GRINA GRM1 GRN GRPR GSDMD GSPT1 GTF2H2 GTPBP6 GUCA2B GULP1 GYG2 H1-0 H1-2 H2AC6 H2BC21 H3-3A H4C3 HACD1 HACD2 HADH HBQ1 HCN1 HCN2 HDAC5 HDGFL3 HECTD4 HERC2 HERC5 HEXB HINT1 HLA-B HLA-C HM13 HMGB1 HMGCS1 HMGN2 HMGN5 HNRNPA0 HNRNPC HNRNPU HOOK1 HOXB3 HPCA HPS1 HPS4 HS3ST4 HS6ST2 HS6ST3 HSD17B12 HSD17B4 HSP90AB1 HSP90B1 HSPA5 HSPA8 HSPBP1 HTRA1 HYDIN HYI ID4 IFI30 IFIT1 IGDCC3 IGF1R IGF2 IGF2BP1 IGF2R IGFALS IGFBP7 IGSF9B ILDR2 INPPL1 INS INSM1 IRF2BP2 IRF2BPL ISG15 ISL1 IST1 ISX ITGA1 ITGB1 ITM2C ITPR3 JADE1 JAK1 JPT1 JUP KATNAL1 KCNC4 KCNH1 KCNH6 KCNK3 KCNN3 KCNQ2 KCTD16 KDELR1 KDM3A KHK KIAA0586 KIAA0930 KIAA1549L KIF1A KIF3B KIFC2 KISS1R KLC1 KLF5 KLF7 KLHDC10 KLHDC8A KLHDC8B KLHL15 KLHL23 KLHL24 KLRC2 KMT2A KRAS KRT10 KRT222 KTN1 LAD1 LAPTM4A LAPTM4B LARP1 LASP1 LCORL LGALS2 LHFPL6 LIMD2 LIPC LMO4 LOXL2 LPP LRCH2 LRFN4 LRIG3 LRP1 LRPPRC LRRC24 LRRC42 LRRC75A LRRN2 LSAMP LSM4 LSS LTAP1 LYRM7 M6PR MAB21L4 MAF MAFF MAGED1 MAGEL2 MAGI1 MAN1A2 MANF MAP10 MAP1B MAP1LC3A MAP7D2 MAPK8IP1 MAPRE1 MAPT MARCKS MARCKSL1 MARK1 MARVELD2 MAST4 MAVS MCOLN3 MDGA1 MDH2 MDN1 ME3 MEAF6 MFAP4 MIF MIS18BP1 MISP MKNK1 MLLT11 MLLT6 MMP23B MOB1B MORF4L1 MOSPD2 MPHOSPH8 MPP1 MPV17L MRLN MRPL23 MRPL28 MRPS18B MSRA MT-ATP8 MT-CO1 MT-CO3 MT-CYB MT-ND1 MT-ND3 MTDH MTHFD2 MTPN MTSS1 MTURN MTUS2 MX1 MXD4 MXRA7 MYADM MYCBP MYH10 MYH9 MYL6 MYLIP MYO10 MYO16 MYO3A MYO7A MYO7B MYT1L MZT2B N4BP2L1 N4BP2L2 NAB1 NACA NACAD NAPA NARF NBEAL2 NCAM1 NCR3LG1 NDFIP1 NDN NDRG1 NDRG4 NDUFB7 NDUFS7 NEBL NEDD4 NEFL NELL1 NETO1 NEU1 NFASC NFIC NHERF1 NHLRC2 NHLRC3 NHS NICOL1 NIPAL3 NIPBL NIPSNAP1 NISCH NLGN4X NLRP1 NLRP2 NMRK1 NOAZFP NOP53 NPC2 NPM1 NPNT NPTN NR2F1 NR2F2 NR3C1 NSA2 NT5DC2 NTNG2 NUCKS1 NUCLEOLIN NUTF2 OAZ1 OAZ2 OBSL1 OCIAD2 OGFRL1 ONECUT2 OPCML OPTN OSBP2 OSBPL1A OSTC P3H2 P4HA1 P4HB PA2G4 PABPC1 PABPC5 PACSIN3 PALLD PALM PALM2AKAP2 PAM PAX4 PAX6 PCBP1 PCBP2 PCDH10 PCDHB2 PCLO PCM1 PCP4 PCSK1N PDCD5 PDE10A PDE4B PDE4DIP PDE5A PDGFA PDIA4 PDIA6 PDLIM1 PDLIM2 PDLIM7 PDX1 PDZD2 PDZK1 PEBP1 PFKFB4 PFKL PFN1 PGAM1 PHGDH PHLDA2 PHPT1 PIAS4 PIK3IP1 PIM3 PIP4P2 PIP5K1B PIR PKIA PKIB PKN1 PKP3 PLAAT3 PLCG2 PLCXD3 PLD3 PLEKHA1 PLEKHB1 PLEKHG3 PLK2 PLPBP PLPPR2 PLXDC2 PLXNA3 PMVK PNISR PNPLA4 PODXL2 POLR2E POLR2L POU3F2 PPDPF PPFIA3 PPIA PPIB PPIC PPM1E PPM1K PPME1 PPP1CB PPP1CC PPP1R14B PPP1R3C PPP1R3E PPP2R1A PPP2R2B PPP4C PQBP1 PRDX5 PRKCA PRKCH PROC PRODH2 PRPH PRR15L PRSS23 PRXL2A PRXL2C PSAP PSAT1 PSD PSMB2 PSMC6 PTER PTH2R PTK7 PTMA PTOV1 PTPN3 PTPRD PTPRM PTPRN PTPRN2 PUDP PUF60 PURB PVR QPCT R3HDM4 RAB11B RAB11FIP1 RAB11FIP4 RAB29 RAB3D RAB6B RAB9A RABGAP1L RABL6 RAC3 RACK1 RAD21 RAD23A RALGAPA2 RALGPS2 RALYL RAN RAP1B RAP1GAP2 RASGEF1B RASGRF1 RASGRP1 RBBP7 RBBP8 RBM3 RBM47 RBM5 RCAN2 RCAN3 REC8 REEP1 REEP2 RENBP RET REX1BD REXO2 RFLNA RFX3 RFX6 RGMA RGS17 RGS9 RHBDD2 RHOBTB1 RHOC RHOD RINL RNF11 RNF128 RNF157 RNF187 RNPEPL1 ROBO2 ROCK2 ROMO1 RPH3AL RPIA RPL10A RPL11 RPL12 RPL13 RPL13A RPL14 RPL15 RPL17 RPL18 RPL18A RPL19 RPL21 RPL22 RPL23 RPL24 RPL26 RPL27 RPL27A RPL28 RPL29 RPL3 RPL30 RPL31 RPL32 RPL34 RPL35 RPL41 RPL5 RPL7 RPL7A RPL8 RPL9 RPLP0 RPLP1 RPN2 RPP21 RPP25 RPS10 RPS12 RPS13 RPS14 RPS15A RPS16 RPS18 RPS19 RPS2 RPS20 RPS23 RPS24 RPS25 RPS27 RPS27A RPS28 RPS29 RPS3 RPS4X RPS5 RPS6 RPS6KA2 RPS6KA3 RPS6KA5 RPS6KL1 RPS7 RPS8 RPS9 RPSA RRAGC RRAGD RRAS RSBN1 RSBN1L RSPRY1 RSRC1 RTL8C RTN2 RTN4 RUNDC3A RUSC1 RXRA RXRG RYR1 RYR2 S100A10 SACK1F SALL1 SAMD4B SAMD5 SAT2 SCAF11 SCARB1 SCD SCG2 SCGN SCN2A SCN9A SDC3 SDC4 SDK1 SEC11C SEC61G SELENBP1 SELENOH SELENOM SELENOS SEMA3A SEMA5A SERBP1 SERF2 SERINC1 SERINC2 SERPINF2 SESN3 SET SEZ6L2 SGMS2 SGSH SH3BGRL SH3BGRL3 SH3BP5 SHC2 SHMT2 SHROOM2 SIPA1L3 SIVA1 SKAP1 SLC16A12 SLC16A9 SLC17A6 SLC24A1 SLC25A36 SLC25A37 SLC25A5 SLC25A6 SLC29A4 SLC2A13 SLC2A4RG SLC30A8 SLC32A1 SLC35G1 SLC38A1 SLC39A14 SLC39A5 SLC39A6 SLC39A7 SLC43A2 SLC6A15 SLC6A17 SLC6A4 SLC7A11 SLC7A14 SLC7A2 SLC7A5 SLC8A1 SLC9A2 SLF2 SLIT1 SLITRK1 SLK SMAD2 SMARCC2 SMDT1 SMIM14 SMIM30 SMOC1 SNAP25 SNTG1 SNX9 SORBS1 SORBS3 SORL1 SORT1 SOWAHC SOX4 SP4 SPAG9 SPEN SPINT1 SPOCK2 SPOCK3 SPON1 SQSTM1 SRC SRP9 SRPX SRRM1 SRRM2 SRRM4 SRSF10 SRSF6 SSBP3 SSR4 SSTR1 ST13 ST18 ST3GAL1 ST3GAL5 ST6GAL1 STAT6 STIP1 STMN1 STMP1 STT3B STX1A STXBP1 SULT1A1 SUMO3 SURF2 SVIP SYAP1 SYCE1L SYDE2 SYF2 SYNE2 SYP SYT1 SYT13 SYT14 SYT2 SYT5 TAGLN2 TAMALIN TBC1D24 TBC1D4 TBCB TBL1XR1 TCAF1 TCEA1 TCEA3 TCEAL3 TCEAL4 TCN2 TDP2 TENM2 TENM3 TERF2IP TESC TFF3 TFG TGFB1 TGFBR3 TGFBR3L TGOLN2 THRAP3 TIMP2 TIPE1 TLE1 TLE3 TLE4 TM7SF2 TM9SF3 TMED3 TMED4 TMEM132B TMEM132D TMEM150C TMEM163 TMEM164 TMEM178B TMEM192 TMEM238 TMEM240 TMEM245 TMEM65 TMEM86B TMOD2 TMPRSS6 TMSB10 TNR TP53I11 TPM3 TPP1 TPRG1L TPT1 TRAPPC6A TRIB3 TRIM14 TRIM44 TRIM56 TRIP11 TRO TSC22D3 TSPAN2 TSPAN33 TSPAN7 TSSC4 TTC14 TTC39B TTYH3 TUBA1B TUBA4A TUBB TUBB2B TUBB3 TUBE1 TUNAR TXLNG TXN2 UACA UAP1L1 UBALD1 UBB UBE2E3 UBXN1 UCHL1 UNC13A UNC5A UNC93B1 UQCC2 UQCR11 UQCRFS1 USH1C USP51 USP9X UTRN VAC14 VAMP2 VAT1 VEGFB VKORC1 VMA21 VOPP1 VPS37A VPS41 WARS1 WASF2 WASF3 WBP2 WDR45B WDR6 WFDC2 WIPI1 WLS WSB2 WWC2 XBP1 XPOT YBX1 YPEL3 YWHAB YWHAG YWHAZ ZBED1 ZBTB20 ZBTB38 ZC3H13 ZC3H18 ZFAND6 ZFP36 ZFR ZKSCAN1 ZNF22 ZNF292 ZNF331 ZNF33B ZNF395 ZNF483 ZNF518A ZNF524 ZNF581

Column: 125_2025_6605_MOESM2_ESM.xlsx-ESM_table_10-ESM_table_10_Comparison_of_dysregulated_genes_in_SUR1_1420RH_vs_1420RR_SC-alpha_cells_and_SUR1_1420HH_vs_1420RR_SC-alpha_cells_related_to_Fig_8f; 125_2025_6605_MOESM2_ESM.xlsx-ESM_table_10-Unnamed_7
Genes (80): ABHD14A ACTG1 AGT APOH ARID3A ARRDC4 ARSD ARSL ARX ASB9 BCAM BTBD17 CALD1 CD320 CD99 CDK16 CHGB CRH CTSZ DGAT2 DIAPH2 DPEP1 EGFL7 EIF2S3 ELAPOR1 FKBP1B FTH1 FTL FXYD2 FXYD3 GHRL GYG2 HMGCS2 ID1 ID2 ID4 IGDCC3 IGFBP2 MFAP4 MT-ATP6 MT-ATP8 MT-CO3 MT-CYB MT-ND1 MT-ND4 MT-ND4L MT-ND5 NICOL1 NPHS1 NPNT NREP NSG2 PDK3 PKIB PNPLA4 PRDX4 PTPRF PTPRN QPRT RASGRF1 S100A6 SCT SEMA3A SERPINA1 SERPIND1 SERPINF2 SERPINI1 SOX4 STXBP6 TBL1X TFF3 TMEM54 TMSB10 TMSB4X UBA1 USP11 VGF VIL1 VKORC1 WNT4

Column: 125_2025_6605_MOESM2_ESM.xlsx-ESM_table_10-Unnamed_14; 125_2025_6605_MOESM2_ESM.xlsx-ESM_table_10-Unnamed_21
Genes (56): ACVR1C ADCYAP1 ALDH1A1 ASPH BTG1 C2CD4A C2CD4B CD59 CD63 CHGA CITED2 CYCS DCC DCX DIRAS3 DPP4 ERO1B ETV1 FDPS FFAR1 GC GCG GNAS GRIN3A GSTP1 H3-3A HS3ST5 ISL1 JUNB KCTD12 LMO2 LRATD1 MDK MEF2C METRN MGST1 NR2F1 OCIAD2 PAK3 PLK2 PPP1R1A QDPR RUNX1T1 SCG5 SLC30A8 SLC3A2 SLC7A8 SMC2 SPOCK3 SSR4 TIMP1 TMEM190 TSPAN2 VSTM2A ZDBF2 ZNF703

Column: 125_2025_6605_MOESM2_ESM.xlsx-ESM_table_10-Unnamed_28; 125_2025_6605_MOESM2_ESM.xlsx-ESM_table_10-Unnamed_35
Genes (12): C1QL1 CCK MT-ND3 NPW PHLDA2 S100A11 SCG2 SST STMN2 TAGLN2 UCN3 VTN

Column: 125_2025_6605_MOESM2_ESM.xlsx-ESM_table_10-Unnamed_42; 125_2025_6605_MOESM2_ESM.xlsx-ESM_table_10-Unnamed_49
Genes (8): ACTB HLA-A OFD1 PCSK2 RPS3 RRBP1 SDC2 TFPI2

Column: 125_2025_6605_MOESM2_ESM.xlsx-ESM_table_10-Unnamed_56; 125_2025_6605_MOESM2_ESM.xlsx-ESM_table_10-Unnamed_63
Genes (535): A1CF ABCA1 ACVR2B ADAMTS5 ADAMTSL3 ADGRG1 AFF4 AHCYL1 AHI1 AKAP1 AKAP9 AKIRIN2 AKT3 ALCAM ALDH5A1 ALG13 ANKH ANKRD11 ANKRD12 ANP32B ANP32E ANXA13 ANXA5 AP2B1 APAF1 APCDD1 APOC3 APOO APP ARGLU1 ASMTL ATF4 ATM ATP1B1 ATP1B3 ATP5F1E ATP6V0E1 ATP6V1G1 ATRX B2M BASP1 BAZ2B BBLN BBX BCL11A BDP1 BEX4 BMERB1 BNIP3L BOD1L1 BPTF BRD7 BRI3 BTBD3 C11orf58 CACNA1A CACNA2D1 CADPS2 CALM1 CALM2 CAMK2N1 CANX CASR CCDC150 CCDC198 CCDC50 CCDC8 CCND1 CCND2 CCNI CCPG1 CD164 CD46 CD74 CD82 CDH4 CDKN1C CDV3 CEP57 CEP83 CFC1 CGN CHCHD2 CHD4 CHD7 CHD9 CHST9 CIMAP1B CIRBP CLCN3 CLTA CLU CMTM8 CNBP CNTN4 CNTNAP3B CNTNAP5 COA3 COTL1 COX5A CPE CRBN CREBRF CRYBA2 CRYBG3 CSGALNACT1 CSNK2A2 CST3 CTSB CUTA CXXC4 CXXC5 CYBA DBI DCUN1D1 DDT DDX17 DDX24 DEK DHRSX DLC1 DNAJC10 DOCK5 DOK6 DSEL DSG2 DSP DUSP4 DYNC1H1 DYNC1I2 EDF1 EDIL3 EEF1G EIF1 EIF1AX EIF3A ELAVL4 ELF1 ELOVL2 EMC10 EPB41 EPCAM EPHX1 ERICH3 ERLEC1 ESYT1 EYS F10 FABP5 FAM229B FAM50A FARP1 FAU FBXO25 FBXO32 FLVCR1 FNDC3A FNIP1 FNIP2 FOXO3 FSTL5 FXYD6 GAA GABARAP GABRB3 GADD45G GAREM1 GAS2 GCC2 GFPT1 GGA2 GIPR GLA GLG1 GLI3 GLOD4 GLUL GNAI2 GNG2 GOLGA4 GOLGB1 GPATCH2 GPX3 GPX4 GRAMD1A GRIA3 GRN GTPBP10 GUCA2B H2AC19 HDGFL3 HECTD2 HIGD1A HK1 HLA-E HMGB1 HOOK3 HSP90AB1 HSP90B1 HSPA8 HTATSF1 HTR1F HYOU1 IDS IGF2BP2 IGFBP5 INS IQGAP2 IRF2BP2 IRX2 ITGA1 ITGB1 JAK1 JMY KANTR KCNH6 KCNMB2 KIAA0319L KIAA1143 KIF21A KISS1R KLF13 KLHL15 KLHL23 KLHL24 KMT2A KMT2C KTN1 LARP1 LCOR LDLRAD4 LMNA LRPPRC LRRFIP1 LYRM7 M6PR MAN1A1 MAP1B MAP2 MARCKS MAST4 MBTPS1 MCC MCRIP1 MEGF9 MET MGST3 MLLT6 MPHOSPH8 MT1F MTDH MTHFD2 MTURN MYH10 N4BP2 N4BP2L2 NAP1L1 NAP1L3 NBEA NDFIP1 NDUFB1 NEURL1B NGRN NHERF2 NHS NHSL1 NIPAL2 NIPBL NKTR NOP53 NPM1 NRXN1 NUCKS1 NUCLEOLIN NUDT9 NUP62 OLFM2 ONECUT2 OSBPL6 PABPC5 PACSIN3 PALLD PAX6 PBX3 PCDH10 PCDH20 PCDHB5 PCLO PCM1 PCSK1N PDE10A PDE5A PDGFA PDIA3 PDIA5 PDIA6 PDLIM2 PDZD2 PEBP1 PEMT PGM2L1 PHACTR2 PHF3 PHGDH PHIP PHPT1 PLCE1 PLCL1 PLCXD3 PLEKHA3 PLPP7 PNISR PNN POLR2L POU2F1 PPDPF PPME1 PPP1R3D PRDM2 PRICKLE1 PRLHR PRODH2 PROX1 PRRC2C PRXL2A PTDSS1 PTGER4 PTGES3 PTMA PTMS PTPRA PTPRT PTTG1IP PURA PURB RAB14 RAB2A RAB9A RACK1 RAD21 RASGEF1B RBBP7 RBM12B RBM3 RBM39 RBP1 RCAN3 RERE RFC1 RFLNA RFLNB RFX3 RFX6 RGS2 RGS9 RIC3 RNMT ROMO1 RPL10 RPL11 RPL12 RPL13 RPL13A RPL14 RPL17 RPL18 RPL18A RPL19 RPL23 RPL26 RPL27A RPL28 RPL3 RPL30 RPL31 RPL32 RPL34 RPL41 RPL7A RPS11 RPS12 RPS14 RPS17 RPS18 RPS2 RPS20 RPS23 RPS24 RPS28 RPS29 RPS3A RPS4X RPS6KA3 RPS8 RPS9 RRAGB RRAS2 RSBN1 RTN4 SARAF SCAF11 SCG3 SCGN SCN3A SCRN1 SEC11C SEC62 SEL1L SEMA6A SEPTIN11 SERBP1 SERINC1 SERPINB1 SERPINE2 SET SETD2 SFRP1 SHTN1 SKIL SLC16A11 SLC18A2 SLC25A36 SLC2A13 SLC35E3 SLC44A3 SLC6A4 SLC7A1 SLC9D1 SLU7 SMAD7 SMARCA5 SMARCC1 SMIM14 SNAP25 SNRPN SNX30 SON SORBS2 SPEF2 SPRING1 SPTBN1 SPTSSB SQSTM1 SRGAP3 SRRM2 SRSF5 SSR3 SSTR2 ST13 ST18 ST6GALNAC5 STXBP1 STXBP5 SURF2 SYAP1 SYCE1L SYF2 SYT5 TARS1 TBC1D4 TBL1XR1 TCEAL4 TCF4 TCF7L2 TERF2IP TGFB1 THRAP3 TLK1 TM4SF4 TM7SF2 TMEM106B TMEM130 TMEM164 TMEM176A TMEM178B TMEM236 TMEM59 TMOD1 TMOD2 TNKS2 TNRC6B TOMM7 TP53I13 TPD52 TPM3 TRAPPC2 TRIM24 TRIM44 TSPAN1 TSSC4 TTC3 TTR TUBB1 TUBB2B TXLNG TXNDC12 TXNIP TXNRD1 UBE2H UBE3A UBL3 UBXN1 UBXN4 UCP2 UFM1 UQCR11 UQCRQ UTRN VAMP2 VAT1 VCL VEGFB VEGFC VIM WDPCP WSB1 WWC2 XBP1 XPA YWHAZ YY1 ZBED1 ZBTB20 ZC3H13 ZC3HAV1 ZFP14 ZFP36L2 ZKSCAN1 ZMAT1 ZNF207 ZNF292 ZNF483 ZNF518A ZNF638 ZNF793
